Gene lists read by software from the paper's tables and supplementary files (Rummagene). Names were converted to human gene symbols, whatever the organism studied; row order is not kept.

Genes (14): AR, ESR1, IL1B, MAPK8, MIF, MME, MMP13, MMP2, MMP3, MMP9, NR1H3, NR3C1, TP53, UGT2B7
Column: RA-012-D2RA05143E.nxml--Gene
Caption: kit (TransGen Biotech, China). The primer sequences used in this study are listed in **Table 1**  67 Potential targets of CN anti-NIMAP2K1SNCACASP8FOSMETTLR2NLRP3MAPK1MAPK14MAPK3NTRK1

Genes (14): ACE, APP, CA2, COMT, F2, IL6ST, JAK1, KIT, NOS1, NOS2, NOS3, PPARG, TLR1, TNF
Column: RA-012-D2RA05143E.nxml--Gene_1
Caption: kit (TransGen Biotech, China). The primer sequences used in this study are listed in **Table 1**  67 Potential targets of CN anti-NIMAP2K1SNCACASP8FOSMETTLR2NLRP3MAPK1MAPK14MAPK3NTRK1

Genes (14): ABCB1, ABCC1, AKT1, CASP3, CYP1B1, IL6, PIK3CA, PLG, PTGS2, RELA, STAT3, TERT, TTR, VEGFA
Column: RA-012-D2RA05143E.nxml--Gene_2
Caption: kit (TransGen Biotech, China). The primer sequences used in this study are listed in **Table 1**  67 Potential targets of CN anti-NIMAP2K1SNCACASP8FOSMETTLR2NLRP3MAPK1MAPK14MAPK3NTRK1

Genes (13): ACHE, BCHE, BCL2, CYP1A2, CYP2C19, CYP2C9, CYP3A4, EGFR, MAPT, PDGFRA, RET, SRC, TRPV1
Column: RA-012-D2RA05143E.nxml--Gene_3
Caption: kit (TransGen Biotech, China). The primer sequences used in this study are listed in **Table 1**  67 Potential targets of CN anti-NIMAP2K1SNCACASP8FOSMETTLR2NLRP3MAPK1MAPK14MAPK3NTRK1

Genes (11): CASP8, FOS, MAP2K1, MAPK1, MAPK14, MAPK3, MET, NLRP3, NTRK1, SNCA, TLR2
Column: RA-012-D2RA05143E.nxml--Gene_4
Caption: kit (TransGen Biotech, China). The primer sequences used in this study are listed in **Table 1**  67 Potential targets of CN anti-NIMAP2K1SNCACASP8FOSMETTLR2NLRP3MAPK1MAPK14MAPK3NTRK1

Paper: PMC9620778
